Paper: PMC4746895
Source: Rummagene, which extracts columns of genes from supplementary tables. Genes are given as human symbols even where the study used another organism, and not in the table's order.

Column: 12864_2016_2421_MOESM3_ESM.xlsx-full_list_of_1202-Unnamed_2
Genes (420): CNTN4, UBR1, HMCN1, BNC1, WDR20, TBX15, KDM4A, CPM, HPCAL4, LMO4, HTR6, FRK, KCNN1, INTS10, ONECUT2, ATP9B, OCA2, PTPRE, SH2B3, ZCCHC14, ACSS3, PYGO1, HSPB7, MB21D2, TFCP2L1, PPM1H, PI4KB, DLGAP4, TMEM65, PRRT1, PLA1A, ERGIC1, VOPP1, RANBP17, GRID2, DDAH2, XKR4, NDUFB10, TBC1D16, NOXRED1, PCSK2, DNAJC5, MSX1, NETO1, NCAM2, RGS7, NUCB2, PCNX2, ADAMTS12, HEXIM1, ESYT2, GDF2, OR12D3, KLHL35, KNDC1, ERRFI1, SP6, ATP5ME, FOXB2, NR4A2, RAD51AP2, POU4F2, CCDC40, UNC79, LRIT1, NAA25, PNMA2, HOXA7, HMX2, TVP23A, PHACTR1, SNCAIP, ZNF628, PENK, IPO8, AJUBA, ALX4, CYP26B1, ITFG2, NEIL1, SLC6A3, LRRIQ4, LIN28A, CRMP1, OLIG2, NXPH1, HMGN4, FRMD1, FOXJ3, MYF6, ZFP41, MYT1L, ZBTB45, OTP, GC, RGS16, DNAH3, LAG3, KLK14, COX17, NPTX2, BCAT1, GRN, SLC6A11, CLDN3, DNER, AGBL4, TNXB, DPYS, NHLRC1, ZFPM1, ERC2, SERTAD2, STXBP5L, FJX1, CEACAM6, ALKAL1, SCAND3, VSNL1, CALB1, NOL4, PAQR8, ZIK1, DICER1, SHF, GATA5, RAB43, GREB1L, AP4M1, HSPA1L, CCDC170, PAX1, TTLL7, PRDM13, TFAP2D, DPF3, GABRR3, SLC22A15, RAB40C, OR6P1, LRRC3B, PAX6, PRUNE2, SLC60A1, ACADL, CTNNA1, MARCHF11, PPM1E, NOTCH4, INPP5A, CEP135, KLF12, PEX5L, CIMIP1, C6orf141, TBK1, CILP2, PNPLA8, MASP1, SIM1, ZNRF2, IFT38, EFNA5, BAZ2A, GDF6, ARHGEF16, MARCKS, CPE, UNC5D, CD80, RGS20, C1R, USP24, PTPRG, RNF130, STK40, TRIM59, B4GALT7, FHOD3, BASP1, PLA2G4E, KDR, GULP1, KRT38, ARSG, ZNF704, PNOC, ARNT2, SH3BP4, EXOSC2, STXBP3, RAB3A, SNED1, SHANK2, AADACL4, LHFPL2, PRDM6, MYO7B, ATP8A2, THSD4, SLIT3, MYO10, HOXD9, RPS6KL1, ZDHHC17, CCDC102B, CBLN2, ZNF362, DAB1, ZNF324, PDZD2, FOXE3, NFE2L3, RHBDL3, ITPR3, PPP1R14A, ADAP1, GFRA3, SYNGR3, ETV3L, SEMA5A, NWD1, ZNF462, CHST3, NOD2, PGAP4, DNAJB6, ITGAX, ENPP6, LNX1, FSIP1, TSPYL5, SUCLG1, GSX1, TMX1, RGS2, KCNJ2, LSMEM2, KCNN2, RYR2, DDX23, NGF, CENPF, OTUD7A, USP31, CACNA2D4, CBR4, PLEKHA7, LMX1B, ARID5A, UBASH3B, SACS, TMEM156, FAM171A1, PDZRN3, POLR1E, BICC1, FOXD2, ZIC1, KRT2, TRIO, TRIL, VAX1, MAPRE3, AASDHPPT, LRIG1, OSBPL10, RGS22, ARMH4, NBEA, MYLK4, CNKSR3, KANK4, KCNK4, NMBR, ALX3, PRRT4, CRP, AIG1, SDK1, PLK3, CAPZB, TIGAR, SRRM1, NEFM, FURIN, NLRP10, KLF14, FRMD6, COL1A1, CDT1, DSCAML1, CFTR, LPP, PHOX2B, DNAJC22, LBX1, PDE4B, WDR77, PODXL2, AMOTL1, TTC7B, LMTK2, RGS17, TUBB, RPN1, CELSR1, DCBLD2, CNOT6L, ZNF282, BEAN1, ZNF783, PRKAB1, LHX8, TSNARE1, CPNE9, TRIB1, CACNA2D1, CAVIN2, EDNRB, MAP3K12, FADS6, CHST11, FOXG1, IKZF2, ANKRD11, NANOG, DYNAP, COL27A1, TMEM115, PLAAT1, FEZF2, PHLDA2, NOTCH1, GJD2, CBS, GATA6, YWHAG, ZNF570, SLC25A22, PCGF2, CIMAP3, LPCAT1, IRF8, CDKAL1, TAF10, OPCML, ARHGAP45, OLFM4, HDAC4, PTTG1, SLC6A2, LMTK3, LRPPRC, FBXL16, CYP2B6, MYH15, ZFR, SFMBT2, TMEM62, CCDC181, ADGRL4, PATL1, HINT2, TFAP2B, G6PC1, MAGI2, KCNK12, POM121L12, HSPA2, ATP1B2, LTO1, BAHCC1, KRTAP21-1, GPR176, MERTK, IGDCC4, CELF6, MTHFD1L, ARAP1, NAGLU, ELOVL2, SPEN, INHBE, AVPR1A, VIPR2, MARCHF10, CHD5, ZNF598, SLC43A2, SKI, UBE2Q1, POLR2C, DTX1, NCS1, RPS18, PDGFRA, MAPK4, FAT1, GRIK5, TRPM2, PRDM12, EIF1, CYRIA, DNAJC5G, UGT2B7, POPDC2, FTO, ADGRA2, ARHGAP29, ABHD5, OLFM2, TAF1D, SNTG1, TFF1, DNAJC6, KIF3B, ARHGDIA, E2F8, NR2E1

Column: 12864_2016_2421_MOESM4_ESM.xlsx-Sheet2-Unnamed_7
Genes (26): TFAP2B, RANBP17, PENK, NOL4, FOXG1, ZIC1, ZIK1, SIM1, ADGRL4, PRRT1, ALX3, KLF14, GSX1, C6orf141, CLDN3, ZFPM1, RGS17, ELOVL2, CHD5, PTPRG, PRDM13, PPP1R14A, SKI, OTP, TRIM59, PAX6

Column: 12864_2016_2421_MOESM2_ESM.docx-3-TF_NAME
Genes (9): ZBTB33, NRF1, SP2, SP1, E2F1, EGR1, E2F3, TFAP2A, E2F4
